Paper: PMC11846318
Source: Rummagene, which extracts columns of genes from supplementary tables. Genes are given as human symbols even where the study used another organism, and not in the table's order.

Column: 12917_2025_Article_4540.nxml-Table_1-Name
Genes (17): PDPN, GSK3A, TF, TJP2, NONO, ITGA3, KIF2C, SORBS2, ZC3H15, RBBP6, DDR1, FIS1, PLSCR1, RPL27A, ISOC2, DSP, ADGRG1
